Source: Rummagene, which extracts columns of genes from supplementary tables. Genes are given as human symbols even where the study used another organism, and not in the table's order.

Genes (11): CCR6, CTLA4, EGLN3, EP300, FOXP3, HIF1A, HPRT1, IL2, RORC, STAT3, TNFRSF18
Column: 12974_2024_3095_MOESM1_ESM.docx-0-Gene

Genes (43): ACCS, ARF6, ARPC5, ASF1A, BCL2L1, BORCS8, C9orf72, CDK2AP2, CNOT11, DENND5A, FAM153A, FARP2, FCRL2, FLT4, FUS, GATA3, HSD17B3, JPT1, KRCC1, LRRK2, MAZ, MRNIP, OSBPL10, PHGDH, PLK1, PNRC2, POLR2A, POU6F1, PPFIBP2, PPIP5K1, PRKCE, PROSER1, RAVER1, SDE2, SLC35E3, SLC7A5, SSBP3, TBC1D3D, TBC1D3I, TBC1D3K, VPS26B, ZMAT1, ZMIZ1
Column: 12974_2024_3095_MOESM1_ESM.docx-1-Unnamed_0

Paper: PMC11088784
